Source: Rummagene, which extracts columns of genes from supplementary tables. Genes are given as human symbols even where the study used another organism, and not in the table's order.

Genes (14): IL6, CASP9, HSPA4, UCHL1, CASP7, MBP, BDKRB1, BDKRB2, NOS1, APP, DISC1, DLG4, MAPT, CYCS
Column: jnr0093-0199.nxml--Gene_symbol
Caption: novel protein indicators. To test the former hypothesis, we investigated the occurrence of the **3**  Previously Identified TBI Biomarker Candidates and Novel Protein Indicators Present in the Significant Subnetworks and PathwaysPreviously identified candidatesMAPTUCHL1MBPHSPA4CYCSBCL-2Toxoplasmosis, pathways in cancer, small cell lung cancer, tuberculosisIL6APPCASP7CASP9BDKRB1BDKRB2Novel protein indicatorsDISC1PSD95††NOS1

Paper: PMC4305271
